Paper: PMC12868385
Source: Rummagene, which extracts columns of genes from supplementary tables. Genes are given as human symbols even where the study used another organism, and not in the table's order.

Column: CAM4-15-e71600-s006.xls-Comm_network-Unnamed_3
Genes (6): SDC4, CDH11, CDH5, SDC1, NUCLEOLIN, SDC2
